Source: Rummagene, which extracts columns of genes from supplementary tables. Genes are given as human symbols even where the study used another organism, and not in the table's order.

Genes (7): PON1, THBS1, ANTXR1, MSLN, HYOU1, HSPG2, ICAM1
Column: 1559-0275-10-16-S11.xls-TS7-Unnamed_3; 1559-0275-10-16.pdf-1-Gene_name
Caption: 8: Table S5 together with the SRM-based monitoring of the biomarker mesothelin (Additional file **11**)  Additional file 11: Table S7Transitions of the seven glycopeptide signature for MPM  Click here for file

Genes (35): TENM2, ANTXR1, TFPI, CADM1, IGSF3, BSG, DSG2, IL6ST, LAMC1, THBS1, NECTIN1, HPX, ICOSLG, ICAM1, CSF1, LGALS3BP, PRNP, BCAM, ATRN, PTK7, LTBR, BST2, ITGB2, CD276, CD44, SLC3A2, VASN, HSPG2, ADAMTSL4, CD109, PON1, PTPRJ, PLXNB1, HYOU1, PLTP
Column: 1559-0275-10-16-S9.xls-TS6-Unnamed_5; 1559-0275-10-16-S7.xls-TS4-Unnamed_6
Caption: MPM, 25 HD and 25 NSCLC (Additional file 8: Table S5 and Additional file **9**)  Additional file 9: Table S6Optimized SRM-assays for the MPM candidate biomarkers detected in serum  Click here for file

Genes (88): PLTP, ITGA5, ALCAM, DSG2, SLC43A3, ITGA1, HYOU1, LAMC1, TM9SF3, SPPL2B, DCBLD1, LRRN4CL, PLXNB1, IGSF3, BSG, ICOSLG, ICAM1, EPHB2, GOLM2, TFPI, TNFRSF8, SCARB2, ATRN, SLC3A2, SLC1A4, MRC2, THBS1, ANTXR1, LRRC4B, ITGB1, CRB2, NECTIN1, ITGA3, ITGB2, VASN, L1CAM, LAMB1, TENM2, CD276, BST2, FAM234A, TSPAN3, GFRA1, PTK7, CSF2RA, CADM4, PTGFRN, SEZ6L2, LAMA5, RTN4R, LRRN1, ADCY9, CSF1, IL6ST, PRNP, M6PR, MPZL1, STT3B, PCDH7, CD109, SULF1, NCR3LG1, PTPRJ, IL36R, LTBR, PLXNB2, HLA-C, ADAMTSL4, HPX, PON1, HEG1, PLAUR, DAG1, F3, LRP1, LGALS3BP, SLC44A2, CD58, CD200, SEMA4D, BCAM, HSPG2, EPHA2, ADGRA3, EMB, CD44, NT5E, CADM1
Column: 1559-0275-10-16-S4.xls-TS3A-Unnamed_6
Caption: and two NSCLC (lung adenocarcinoma) cell lines for MPM candidate biomarker N-glycopeptides (Additional file **4**)  Additional file 4: Table S3A. Surfaceome peptides fulfilling requirements for MPM candidate biomarker. B. MPM candidate biomarkers selected for SRM analysis in serum  Click here for file

Genes (71): ATRN, PLXNB1, CSF2RA, GFRA1, EPHA2, PLAUR, PTPRJ, TSPAN3, FAM234A, ITGB1, CRB2, CADM1, BST2, LGALS3BP, SLC43A3, LRRN4CL, ITGA5, TNFRSF8, CD109, ICOSLG, MRC2, ADCY9, DAG1, SLC1A4, LAMC1, SLC44A2, LRP1, TM9SF3, CD44, PTK7, EPHB2, EMB, L1CAM, VASN, BSG, ADAMTSL4, HPX, LRRN1, BCAM, IL36R, THBS1, NECTIN1, CD58, ICAM1, DSG2, TENM2, LRRC4B, F3, HSPG2, SLC3A2, CADM4, LTBR, LAMB1, PON1, PTGFRN, ITGA1, NT5E, PLTP, HYOU1, ITGB2, IGSF3, MPZL1, DCBLD1, ANTXR1, TFPI, CD276, CSF1, PRNP, ALCAM, ITGA3, IL6ST
Column: 1559-0275-10-16-S4.xls-TS3B-Unnamed_6

Paper: PMC3827840
